Paper: PMC8278821
Gene lists read by software from the paper's tables and supplementary files (Rummagene). Names were converted to human gene symbols, whatever the organism studied; row order is not kept.

Column: fimmu-12-686462.nxml--Autoantigen
Caption: including Hashimoto’s thyroiditis, ANCA-associated vasculitis, rheumatoid arthritis (RA), and Systemic lupus erythematosus (SLE) ( **Table 1**)  List of autoantigens and their associated autoimmune diseaseAQP4GAD2INSPTPRNPTPRN2SLC30A8TSHRTPOTGCHRNA1MUSKLRP4COL4A3PLA2R1THSD7ACYP21A2ATP4AATP4BCBLIF (GIF)SEPSECSCYP2D6FTCDDSG1DSG3TGM3CSF2PRTN3 (PR3)MPOIFNGPADI4TRIM21RO60 (TROVE2)SSBSNRPASNRNP70SNRPD3HARS1TARS1EXOSC9EXOSC10CHD4CHD3IFIH1MORC3SRP54TRIM33HMGCRFBLTOP1POLR3ADLATTGM2
Genes (49): AQP4, ATP4A, ATP4B, CHD3, CHD4, CHRNA1, COL4A3, CSF2, CYP21A2, CYP2D6, DLAT, DSG1, DSG3, EXOSC10, EXOSC9, FBL, FTCD, GAD2, HARS1, HMGCR, IFIH1, IFNG, INS, LRP4, MORC3, MPO, MUSK, PADI4, PLA2R1, POLR3A, PTPRN, PTPRN2, SEPSECS, SLC30A8, SNRNP70, SNRPA, SNRPD3, SRP54, SSB, TARS1, TG, TGM2, TGM3, THSD7A, TOP1, TPO, TRIM21, TRIM33, TSHR
